Paper: PMC6441016
Source: Rummagene, which extracts columns of genes from supplementary tables. Genes are given as human symbols even where the study used another organism, and not in the table's order.

Column: 41408_2019_203_MOESM2_ESM.xlsx-Table_S1E-Overlapped_genes_with_expression_level_changes
Caption: including two main molecular subtypes termed as activated B-cell-like (ABC) and germinal center B-cell-like (GCB)**1**  Supplemental Table 1
Genes (574): NME2, MAP2K3, CLASP2, MTHFS, SLC35A2, H2BC18, CFAP57, PIK3R2, LRIG1, EHD1, ARHGAP10, SFMBT2, DHTKD1, CDH13, TOR3A, LILRA4, FOS, COL19A1, NEK9, SPAG9, PAG1, CD47, SLC7A6, GATD3, S1PR4, MX1, RPL35, LCOR, USP7, SIK1, CRYAA, CAB39, ACACA, FAM107B, CDC42EP3, ADAM28, VMP1, BROX, EEIG2, H2BC12, SCARB2, STAG1, BRWD1, NLRC5, GPR183, LIME1, TRAF3IP2, NOL8, VTI1A, ZNF791, ARHGAP4, ACAP1, PFN1, FAM89B, ST6GALNAC4, SULF2, GON4L, MED29, MCPH1, TXLNA, PIGY, ULK4, TRIM2, CLCN4, IL10RB, COMMD10, RAB4B, STK39, ZNF438, OSGIN2, ZNF367, NAA38, ZBED8L, SUB1, MIA, ERBIN, IL2RA, SNX18, DMD, BCAT1, ADAM23, LMNA, CTSH, PRAG1, RASA3, SSH2, U2AF1L4, EGF, IRF9, LIG1, CA5A, MBD1, SLC14A2, CCNL1, IMPA2, SLC7A5, CAPZA2, IL13RA1, FERRY3, ABCG1, HTR3A, TOX, ATXN7, UNK, WDR37, AP3S1, LAIR1, SIAH2, CD44, ACTB, EML6, ANKRD24, RPL27, LENG8, MRC1, BRD10, PLBD1, ATP11B, DNAJC27, DIAPH1, CCL3L1, S100Z, SLC7A11, DGKH, RNLS, SH3TC1, SMARCA4, HILPDA, PTPN1, RSPH14, MYO1G, MDM4, IFNGR2, MRTFA, FBXO9, CASP8, NIN, ACSF3, PTGES3L-AARSD1, S1PR2, ZNF516, TRAF1, GAP43, LIMK2, TRPM2, STAT3, CARS1, RNF216, ISLR2, CD247, DNAI7, PARN, LSG1, GSK3A, PARP14, BRD8, AMN1, SLC31A1, ARHGAP17, EZH1, DNAJC1, STAT2, KIF13B, USP48, PRDM11, SETBP1, DTWD1, SLC38A1, PSEN1, COL9A3, CCM2, EIF2AK1, PSTPIP2, PDE11A, RAB11FIP1, CPQ, RAMP1, IER5, H2AC6, EGLN2, IGFLR1, ASCC2, ARK2N, UBE2W, SLC9A9, FOCAD, BACH2, WWC3, CD22, RNF20, SH3GL1, MBNL1, AMZ1, BIK, CMTM7, SP1, PPP1CA, CTR9, FGGY, USP32, MED27, NABP1, COP1, YIPF1, GALNT6, ABHD12, NUBP1, ZNF787, CUX1, SFSWAP, RYK, BACE2, ANXA7, RFFL, TMX3, TBL3, BANF1, PARP15, P2RX1, DTX1, ENO3, HIVEP3, ZBTB17, FAM193A, ZNG1B, PLCG2, ARHGAP26, CCL4, TCAF2, RHEX, SOWAHD, TSSK4, PRKACA, KLF16, GGA3, IQGAP1, ECE1, CD96, DTX3L, DDX55, TMSB4X, CKB, CNTRL, DOCK8, HMGA1, CISD1, PISD, ZNF506, DUSP5, IQCN, DCAF12, TRAPPC10, CCDC102A, COQ8B, TMED7-TICAM2, IRF1, TBC1D10C, ALOX5AP, SNTA1, TYMP, GRK2, KNTC1, FTSJ3, KAT6A, CCR6, CD82, ADAR, ARPC5, SLC16A6, SOCS5, TMEM50A, STRADA, VPS13B, IZUMO4, GEN1, FERMT2, BMP8A, IL16, TMEM138, JMJD1C, CLASRP, PACSIN2, FIZ1, SEMA3A, ZNF446, CCL22, CRADD, CNP, TRIM35, PRPSAP2, KHNYN, CDC50A, CCR7, RAB40B, THG1L, HIVEP2, CBLB, ANKRD28, HTRA2, TNFAIP8, RRAS2, NSMCE3, ASH1L, LYPLAL1, MCTP2, SIAE, CNTNAP2, AGPAT5, RGS5, CDK9, KIF2A, ANKRD33B, IFFO2, HNRNPUL2, ZMYM5, UGCG, ADAM9, NSUN6, CCDC126, PPP2R5C, EIF1B, SBNO2, WHAMM, COX14, TLK1, MYBPC2, CBFA2T2, ATP2B3, ACOX1, ZNF107, ARPC4, GAB2, CAMTA1, AKT2, ATXN10, TLR1, CLN5, EPG5, SYK, SNTB1, DCUN1D3, EHD4, SMS, EBF1, HMOX1, DUSP22, TRIP12, NUDT8, PSENEN, NDUFAF6, CD70, RTEL1, ARMH3, IL6ST, CDK12, ANKHD1, TTC39C, NXPE3, HEATR1, CYTIP, DDX3X, RNF157, PBRM1, TRIM44, SNAP47, DENND4A, CDKAL1, FSTL4, IGF1R, CHD1, DUSP2, ATOSA, TRAF3, ILDR1, TLE1, TP73, EPN1, XPO6, SKIL, IRF2, TRAFD1, RBL1, NIBAN1, HEATR6, DNMT3A, CHD2, FOXO3, GNA15, BTBD16, TMEM50B, PLXND1, TP53I11, GPCPD1, RPS19, KSR1, TRNT1, CD69, DRAM1, USP4, LYPLA1, SERPINF1, JUN, SIGLEC14, SGK1, AHNAK, CTBP2, ETV6, ZNF292, VASP, ROR1, CREB3L4, IGF2R, CRACR2A, PLEKHG1, RTN4IP1, ARHGAP6, CEP95, LTBP2, NR3C1, ARHGAP31, THRAP3, OLFML2A, GDI2, BCL2, ADTRP, ETS1, LONRF3, ABCA1, CEP68, ASB2, MBTPS1, SLC4A5, ARHGEF7, KCTD19, PPP1R16B, DDX5, SP110, SIGLEC6, ADAM8, VWA3B, ARHGAP11B, PRKCB, MAD1L1, SYCE1L, DQX1, ALPL, JPT1, GLT1D1, NOSIP, LITAF, GATAD2B, CUL9, ANKRD44, GNB2, NR6A1, GNAI2, PTK6, TXNDC9, UBE2D3, DYNLT4, RIN3, LRP5, SOCS1, BTBD9, KLF13, XXYLT1, HFM1, HDAC4, IFT20, BCL3, RAB11FIP4, FLT3, CLCN5, ZNRF2, SH3BP1, ATF5, TADA2A, ADARB1, SLC25A11, DDX42, TBC1D16, JAZF1, DNMBP, NSUN4, CDHR5, BCLAF1, ARFGEF2, CD86, ZFP91, FNBP1, TNFSF8, RAB27A, NFKB2, ADD1, DNASE1L3, ZNF704, SCAF11, SETD9, FAM135A, SLC43A3, SMYD3, FER1L6, EIF3K, LINGO3, TEX14, IL24, A2M, PIK3CD, MSI2, UBE2H, CHD9, STAT1, KCNN4, IL12RB2, ASTL, KLHDC7B, TBCB, MTSS1, RELT, MED12L, CNN2, RNF144B, SLC23A2, LILRB1, FAM13B, TMEM273, PTPRJ, RPS9, NFIC, IKBKB, ITGB3, TBC1D5, DLGAP1, GPR137B, STAT5B, ITPR3, ABCB4, TP53I3, THEMIS2, CARNS1, CPED1, ALPK1, LRRC27, C9orf43, CDKN1A, PTPRCAP, EVI2B, CDK11B, ACSL3, RNF41, POLR2I, KIF20A, CAMK2D, DOCK10, TPD52, MAP4K1, MEF2C, MRNIP, LY75, TNFRSF13B, PCED1B, MPV17L2, CD74, EEF2K, ATP2A3, RFX7, DENND3, PRDM1, ATXN1L, CXCL13, KIF3B, EIF5B, CCND2, EPSTI1

Column: 41408_2019_203_MOESM2_ESM.xlsx-Table_S1F-pSTAT3_TMD8-only_genes_with_expression_level_changes
Caption: including two main molecular subtypes termed as activated B-cell-like (ABC) and germinal center B-cell-like (GCB)**1**  Supplemental Table 1
Genes (128): PCDHGA7, SCARB1, EBF4, TGFBR3, ROGDI, LACTB, SLC49A3, ZFHX3, MNDA, FBXO44, HIC1, GPX7, UEVLD, FURIN, FGF2, LENG9, PPM1E, PLSCR3, MEF2B, SRF, S100A6, SMG1, ACY3, PIGQ, UBTD2, DGKB, FARP1, TTC8, HUNK, SGPP2, PAX2, KBTBD11, NUDT19, MAGI3, DDI2, CD59, CLDND1, PARP11, DLG1, FAM89A, NR2F6, FAM194C, GRHPR, LRRC61, TSNAX, PAK2, DCUN1D1, NINJ1, CD274, CARM1, SYNGR2, MYADML2, ETFRF1, PRSS27, HCK, NAIP, RPH3AL, CMTM3, P3H4, MEIS2, RPA1, BMP8B, TSNARE1, ENPP2, PSKH1, CLIP1, ZBTB44, IL15RA, EBI3, GPD1L, CTNNA2, RIOX2, CD226, TNIP3, MLLT1, POLE4, THSD7A, GOLM1, HHLA2, NME9, C16orf95, LOXL2, PHACTR2, MTX1, KCMF1, GNAZ, CR1, TMEM147, PRDM15, FAM90A1, GALM, APOL6, TULP2, PLEKHO2, ARF3, DEPP1, NCOA1, LRRC70, CSNK1E, ULK2, CNTN4, POLE2, ARL13B, FANCC, NAMPT, SENP5, RELB, S100A4, MSRB1, LRG1, EPS8, PTMS, EHF, QNG1, GRIK1, C6orf132, POLR2D, RASGRP1, PTCH1, PRAME, SLC41A1, FRAT2, TMEM184B, PFKP, FZD5, HDIP1, LDLRAD3, ATP1B1
